Source: Rummagene, which extracts columns of genes from supplementary tables. Genes are given as human symbols even where the study used another organism, and not in the table's order.

Genes (5): F3, F7, ATP5PF, F2, F5
Column: JAD-17-272.nxml-Table_1-Population

Paper: PMC11162546
